Paper: PMC13771462
Source: Rummagene, which extracts columns of genes from supplementary tables. Genes are given as human symbols even where the study used another organism, and not in the table's order.

Column: v1.xml-Table_1-Name
Genes (19): ALOX15, C5AR1, CD9, CP, CR1, CTSG, FTL, H1-3, H1-5, H2BC17, HMGB1, ITGAM, MPO, NCF2, S100A9, SLC3A2, TF, VDAC2, VDAC3

Column: mmc2.xlsx-DEPs-Symbol
Genes (452): A1BG, A2M, ABI1, ACLY, ACP5, ACSL1, ACTB, ACTN1, ACTN4, ACTR2, ACTR3, AFM, AHCY, AHSG, AKR1B1, ALDH16A1, ALOX15, AMBP, ANKS1A, ANOS1, ANXA1, ANXA4, AP1B1, AP1G1, AP1M1, AP2B1, AP2M1, APLP2, APMAP, APOA1, APOB, APOC3, APOD, APOE, ARCN1, ARF1, ARF4, ARPC1B, ARPC2, ARPC3, ARPC5, ATP1A1, ATP2B4, ATP5F1A, ATP6V0A1, ATP6V1A, ATP6V1B2, ATP6V1H, BANF1, BCHE, BIN2, BLVRB, BPI, BTD, BUB3, BZW1, C1QB, C1R, C3, C4A, C4BPA, C5AR1, CALU, CANX, CAP1, CAPZA1, CAPZB, CCT7, CD151, CD36, CD9, CDC37, CFP, CHADL, CLC, CNP, CNTN2, COL12A1, COL14A1, COL16A1, COL1A1, COL2A1, COL3A1, COL4A1, COL6A1, COL6A2, COL6A3, COPA, COPE, COPS4, CORO1A, CORO1C, COTL1, CP, CPB2, CPN1, CPN2, CPVL, CR1, CRABP1, CRMP1, CSE1L, CSTB, CSTF3, CTHRC1, CTSG, CUL1, CYCS, CYFIP1, CYFIP2, DCX, DDOST, DDX17, DERA, DHX15, DLST, DNAJC10, DNAJC8, DPYSL2, DPYSL3, DYNC1H1, DYNC1I2, DYSF, ECH1, EEA1, EEF2, EFHD2, EIF2S3, EIF3B, EIF3L, EIF4A1, EIF5A, EMILIN1, ENDOU, ERBB4, ERLIN2, EVL, F13A1, FABP5, FARSB, FBP1, FCN1, FETUB, FKBP15, FLNA, FLNB, FLNC, FMNL1, FN1, FRMD6, FSCN1, FTH1, FTL, G6PD, GANAB, GC, GDI1, GDI2, GLG1, GMCL1, GOT2, GPC2, GPI, GPLD1, GRB2, GRHPR, GRIPAP1, GRM7, GSTP1, GUSB, H1-0, H1-10, H1-3, H1-5, H2BC17, HACD3, HARS1, HBB, HCK, HDGF, HK1, HK3, HLA-DRA, HLA-DRB1, HMGA1, HMGA2, HMGB1, HMGB2, HMGB3, HNRNPH1, HNRNPM, HP, HPR, HSD17B12, HSD17B4, HSPB1, HSPD1, HSPE1, HSPG2, HVCN1, IBTK, IFI30, IGF2, IGF2R, ILF2, ILF3, INA, ITGA2B, ITGA5, ITGAM, ITGAX, ITGB2, ITGB3, ITM2B, KCTD12, KNG1, KRT18, KRT8, KTN1, LAMA1, LAMA2, LAMA4, LAMA5, LARS1, LCAT, LCP1, LGALS3BP, LGALS9B, LIG3, LMAN2, LMNA, LMNB1, LMNB2, LRG1, LSP1, LTB4R, LTF, LUM, M6PR, MANBA, MAP1B, MARS1, MCAM, MDH2, MDK, MFGE8, MME, MNDA, MPEG1, MPO, MTHFD1, MYL12A, NAA15, NACA, NAMPT, NAPA, NCAM1, NCF2, NCKAP1L, NEFL, NEFM, NMNAT1, NOLC1, NONO, NOP56, NOTCH2, NPM1, NRP1, NT5C2, NUCKS1, NUCLEOLIN, NUMA1, OLA1, OLFM4, OR6C65, ORM1, OSTF1, P4HB, PACSIN2, PAFAH1B1, PAICS, PAM16, PARK7, PCOLCE, PDCD6IP, PDS5B, PEPD, PGLYRP2, PI16, PLA2G7, PLAT, PLEC, PLP1, PLS3, PLXDC2, PODXL, PON1, POSTN, POTEB3, POTEE, POTEJ, PPIA, PPIB, PPP2R1A, PPP2R2A, PRDX1, PRDX3, PRDX5, PRKCSH, PRKDC, PRMT1, PRMT5, PROS1, PSAP, PSIP1, PSMA1, PSMA2, PSMA3, PSMA4, PSMA5, PSMA6, PSMA7, PSMB1, PSMB2, PSMB3, PSMB4, PSMB5, PSMB6, PSMB7, PSMD13, PSMD3, PSMD6, PTGES3, PXDN, PYGL, RAB5B, RAB5C, RBM25, RBP1, RBP4, RCN1, RNF13, RNF149, ROCK1, RPA1, RPL13, RPL3, RPL32, RPL35, RPL36, RPL36AL, RPL5, RPL8, RPLP0, RPN2, RPS18, RPS23, RPS6, RPS8, RPSA, RTN1, RTN3, RTN4, S100A8, S100A9, SAFB2, SCRN1, SEC24C, SEPTIN11, SEPTIN7, SERPINA1, SERPINA7, SERPINB1, SERPINB2, SERPINF2, SERPING1, SF3B1, SF3B3, SFRP1, SLC25A3, SLC2A1, SLC3A2, SLC44A1, SLX4, SMARCA4, SMARCB1, SMARCC1, SMARCC2, SMC3, SND1, SNRNP200, SNRNP70, SNRPA, SNRPB, SNRPD1, SNRPD2, SNRPD3, SNRPE, SNRPF, SNRPG, SNX5, SP100, SPTBN1, SRP14, SRSF1, SRSF2, SRSF7, SSBP1, SSRP1, STIP1, STMN1, SUB1, SUPT16H, SURF4, TANGO6, TCOF1, TCP1, TF, TFAP2A, THBS1, THSD7B, TKT, TNN, TOP1, TPD52L2, TPM1, TPR, TTBK2, TTR, TTYH1, TUBA1A, TUBA1B, TUBB, TUBB2B, TUBB3, TUBB4B, TUFM, UBA1, UGGT1, UHRF1, UHRF2, VASP, VCP, VDAC1, VDAC2, VDAC3, VPS13C, VPS26A, XRCC5, ZMYM2, ZNF217, ZNF253
